Paper: PMC3750696
Gene lists read by software from the paper's tables and supplementary files (Rummagene). Names were converted to human gene symbols, whatever the organism studied; row order is not kept.

Column: 1471-2318-13-82.nxml--Unnamed_0
Caption: a negative and EGF a positive association with the two lung function parameters (Table **2**)  Association between inflammatory markers and FEV1 or FVC when analysed by simple linear regression analysisLeukocyte countCRPEGFVCAM-1ICAM-1E-selectinMCP-1IL-2IL-6IL-8INF γTNFαVEGFP-selectinL-selectin
Genes (10): SELP VEGFA CCL2 SELL SELE IL2 EGF ICAM1 IL6 CRP
